Gene lists read by software from the paper's tables and supplementary files (Rummagene). Names were converted to human gene symbols, whatever the organism studied; row order is not kept.

Genes (9): IL10, CCL2, NQO1, GCLM, GCLC, HMOX1, IRF6, ARG1, IL6
Column: main.nxml--Unnamed_0
Caption: genes implicated in anti-oxidant/anti-inflammatory responses, in the organs of mice collected as described above (**Table 2**)  Summary of tissue-specific response to HYCO-3 in C57BL/6 and Nrf2-deficient (Nrf-2-/-) mice for Nrf2-dependent and inflammatory genesBrainLPS1. Nrf2-dependent genesHMOX1NQO1GCLCGCLM2. Pro-inflammatory genesTNF-αIL-1βIL-6iNOSMCP13. Anti-inflammatory genesIL-10ARG1

Paper: PMC6223233
